Source: Rummagene, which extracts columns of genes from supplementary tables. Genes are given as human symbols even where the study used another organism, and not in the table's order.

Genes (499): ABCB1 ABCG1 ABCG2 ABHD3 ABL1 ACAT2 ACLY ACSL1 ACSL3 ACSS2 ACTB ACTG1 ADAR ADGRG7 ADH4 AFDN AFP AGMO AGPAT2 AGR2 AGR3 AGRN AK1 AKAP12 AKR1C4 ALDH1A3 ALDOC ANGPTL4 ANKRD9 ANPEP ANXA1 ANXA10 ANXA13 ANXA4 ANXA5 AOC1 APEX1 APOA4 APOB APOBEC3A APOC1 APOC3 AREG ARRDC4 ASPH ATF3 ATP2B4 ATP6V1E1 AXIN2 AXL B3GNT5 BAAT BAZ1A BCL9L BEX3 BIK BLCAP BLVRB BMAL2 BMP4 BNIP3 BNIP3L BRI3BP BTD C12orf75 C17orf78 C1QTNF1 C2orf72 C3 C8G CA9 CADPS CALML4 CAPN2 CAPN5 CBX6 CCK CCND1 CD82 CDA CDH17 CDH3 CDK16 CDK2AP1 CDKN1A CDKN1C CEACAM1 CEACAM7 CETN2 CFB CFLAR CHAC1 CIDEC CITED2 CKB CLCA4 CLCN3 CLDN23 CLDN3 CLDN4 CLDN7 CLDND1 CLINT1 CLRN3 CLUH COL17A1 COL6A1 COMT COX20 CREB3L1 CRIP1 CRYZ CSRNP1 CSRP1 CSTB CTSB CTSE CXCL8 CYB5A CYBRD1 CYCS CYP2C19 CYP2C9 CYP3A4 CYP3A5 CYP4F2 CYP51A1 DAPK3 DBI DDIT4 DDX60 DEPP1 DHCR24 DHCR7 DHRS1 DHRS9 DIP2B DMKN DNAJC1 DNTTIP1 DSP DSTN DUOX2 DUSP1 DUSP5 DYNLRB1 EBP EDN1 EEIG1 EFNA2 EGFL7 EIF4B ELFN2 ELL2 ELOVL5 ELP3 ENC1 ENO1 EPCAM ERBB2 ERG28 ERRFI1 ESAM ETHE1 EZR F5 FA2H FABP1 FABP6 FADS1 FADS2 FAM171A1 FAM219A FAM3D FAM43A FASN FAT1 FCGRT FDFT1 FDPS FICD FLVCR1 FOSL1 FTH1 GDE1 GJB1 GLO1 GLUL GM2A GMDS GNAI2 GNAS GOLM1 GPAT3 GPRC5A GPX1 GPX3 GPX4 GSN GSTM4 GSTO1 GUK1 HELZ2 HEPH HIGD1A HILPDA HMGA1 HMGCR HMGCS1 HMGN1 HMOX1 HPGD HSD17B11 HSD17B12 HSP90B1 ICAM1 IDH1 IDI1 IER2 IFI27 IFI6 IFIT1 IFITM3 IFT22 IGFBP2 IL1R2 IL1RN IL32 IL6R INO80C INPP5D INSIG1 IQGAP2 ISG20 ITM2C IVNS1ABP JPT1 JUN JUND KALRN KCNK1 KCTD1 KLF6 KLHDC3 KLK7 KMT2D KRT20 KRT80 LAMA1 LAMC2 LCOR LDLR LETMD1 LGALS3BP LGALSL LITAF LMO4 LPGAT1 LPIN1 LPIN2 LRATD1 LRP1 LRP4 LSS LY75 LYPD8 MAGED1 MAP3K20 MAPK6 MBOAT1 MEA1 MICA MLXIPL MMAB MMP10 MMP12 MMP28 MOGAT2 MPC1 MSMO1 MT-CO1 MT-ND5 MUC13 MUC20 MUCL3 MVD MVK MX1 MX2 MXI1 MYL12A MYL6 MYLIP MYO6 MYORG NAAA NAB1 NCSTN NDNF NET1 NEU1 NFKBIB NHERF2 NIPSNAP1 NOS2 NR1H4 NRIP3 NSDHL NTHL1 OAF OAS2 OAZ1 PARP12 PARP9 PBX1 PCK1 PCYT2 PDE9A PGD PGP PIGR PITPNC1 PLA2G2F PLAU PLAUR PLBD1 PLIN2 PLLP PLP2 PLXNB1 PNKD PNPLA2 PNRC1 POR POU2F3 PPA1 PPARG PPIA PPIF PPP1R15A PPP1R3G PRAP1 PRDX5 PRELID3B PROM1 PROM2 PRR15L PRSS22 PRSS3 PRXL2A PRXL2B PSCA PTRHD1 QPRT RAB11FIP1 RAB27A RAC1 RAI14 RAMP1 RAPGEFL1 RARA RBCK1 RBP2 RBPJ RDH11 REG4 REN RHOB RHOD RNASE1 RNASE4 RNASET2 RTN4 RTP4 RUSC1 S100P SAT1 SAV1 SC5D SCD SCNN1D SDC3 SDCBP SEC14L1 SECTM1 SELENBP1 SEMA4B SEMA5A SEMA7A SERPINA1 SERPINB5 SERPINE2 SFN SFTA2 SGK1 SH3BGRL SHFL SIAE SKAP2 SLC10A2 SLC16A1 SLC17A8 SLC20A1 SLC25A1 SLC25A23 SLC25A3 SLC26A3 SLC29A2 SLC2A6 SLC35B2 SLC35D1 SLC39A14 SLC45A3 SLC46A3 SLC6A20 SLCO2B1 SMARCD1 SMIM3 SNX9 SORL1 SOWAHA SOX4 SPINK4 SPNS2 SPRED1 SPRR1A SPRR1B SPRR3 SPSB1 SQLE SQSTM1 SRI SSR2 STARD10 STARD4 STAT1 STK39 STOM STXBP1 SULF2 SULT1E1 SUSD2 SYNGR2 TACSTD2 TBCK TBL2 TCN1 TEAD1 TESC TFF2 TFF3 TFPI TGFBI TM4SF1 TM4SF20 TM4SF4 TM4SF5 TM7SF2 TM9SF3 TMBIM1 TMED3 TMEM141 TMEM167A TMEM176A TMEM176B TMEM245 TMEM253 TMEM54 TMEM62 TMEM97 TMT1A TP53INP2 TPM1 TRIB3 TRIM29 TSC22D3 TSKU TSPAN13 TSPAN18 TSPAN8 TTC38 TTR TXNRD1 UBALD2 UGCG UGT2B15 UGT2B7 ULK1 UPP1 VDAC2 VEGFA VIPR1 VLDLR WBP2 WEE1 XAF1 ZFAND5 ZMYM3 ZNF165
Column: pnas.2411189121.sd01.xlsx-PXR-Unnamed_0

Genes (269): AARS1 ABCA1 ABCG1 ABHD3 ACAA2 ACLY ACSL1 ACSL3 ACSL5 ACSS2 ADGRL1 ADH4 ADM ADSS2 AGPAT2 AGR2 AGRN AKR1C4 ALDH1A3 ALDOC AMN ANGPTL4 ANPEP ANXA1 ANXA10 ANXA13 APEX2 APOA1 APOA4 APOC3 ARID5B ARL14 ARRDC1 ARRDC3 ATP1B1 ATP2B4 BIRC3 BMP8A BTNL8 C17orf78 C2orf72 C3 C8G CADPS CCDC170 CCK CD55 CDA CDC42EP5 CDKN1C CDKN2B CEACAM7 CEBPB CFB CHD1 CIDEC CLDN4 CLDND1 CLINT1 CLTB CNGA1 CNN3 COL6A1 CPM CPT1A CREB3L3 CTSD CTSV CXCL6 CYP2C18 CYP2C9 CYP3A4 CYP51A1 DBI DDIT4 DHCR7 DNTTIP1 DPEP1 DPYSL2 DUOX2 DUOXA2 EBP ECH1 ECM1 EDN3 ELOVL5 ENO1 EPDR1 ERG28 ERRFI1 FABP6 FADS1 FADS2 FAM43A FASN FBXO28 FBXO32 FDFT1 FDPS FGFBP1 FLVCR1 FOSL2 FTH1 GJB1 GJB3 GLRX GLUL GNAI2 GOLM1 GPR15LG GPX2 GSDME GSTM4 GUCA2A HAS3 HILPDA HMGCS2 HMOX1 HPCAL1 HPGD HSD11B2 HSD17B11 HSD17B12 HSD3B7 HSP90B1 HSPA5 IDH1 IDI1 IFITM10 IL17RC IL1B IL1RN INO80C INSIG1 IQGAP2 JUN JUND KALRN KLK11 KLK7 KRT20 KRT80 LCN2 LEAP2 LIMA1 LMO4 LPCAT3 LPIN1 LRG1 LYPD8 MBD2 MCCC2 ME1 MEA1 MGST1 MID1IP1 MMP10 MMP12 MOGAT2 MPC1 MPZL1 MSMO1 MT1E MT1F MT1G MT1H MT1X MT2A MUCL3 MVD MYLIP MYO1C NAAA NET1 NFKBIA NMU NPAS2 NPC2 NQO2 PCK1 PCYT2 PDE9A PDIA4 PGD PGP PIGR PITPNC1 PLBD1 PLIN2 PNISR PORCN PPA1 PPP1R3G PRDX5 PRRC2C PSCA PTMS QPRT RAB6B RBCK1 RBMS2 RBP2 REG4 RHOB RHOD RNASE1 RPS6 S100A14 S100A16 SC5D SCARB1 SCD SDC3 SELENOP SERINC2 SERPINA1 SFN SGK1 SLC10A2 SLC11A2 SLC12A2 SLC15A1 SLC25A1 SLC25A37 SLC29A2 SLC51A SLC51B SLC6A20 SLC7A9 SMIM24 SMPDL3A SOD2 SPINK1 SPINK4 SPRR1B SPRR3 SPSB1 SREBF1 STK39 TCF7L2 TCN1 TESC TFF1 TFF2 TFF3 TGM2 TIMP2 TMBIM1 TMEM171 TMEM37 TPM1 TRAM2 TRIB3 TRIM29 TRIM31 TSC22D1 TSC22D3 TSKU TSPAN8 TXNRD1 UBALD2 UGT2B17 ULK1 VGLL1 VIPR1 VLDLR VSIG1 ZC3H12A ZC3H18
Column: pnas.2411189121.sd01.xlsx-LXR-Unnamed_0

Genes (740): ABCB1 ABCC2 ABCC3 ABCD1 ABCG2 ABHD17B ABHD4 ACE2 ACHE ACSL5 ADAM8 ADGRF1 ADIRF AGR2 AGR3 AHNAK AK4 AKR1B10 ALAD ALDH18A1 ALDH3A1 ALDOA ALKBH5 AMIGO2 ANO9 ANPEP ANXA1 ANXA10 ANXA13 APEX2 APOA1 APOA4 APOBEC1 APOBEC3A APOC3 APOL1 APOL2 AREG ARL6IP5 ARLN ASAP1 ASPH ASPHD2 ASS1 ATF3 ATG14 ATP13A2 ATP13A3 ATP1B1 ATP2A3 ATP5IF1 ATP6V0A1 ATP6V0B AXL B2M BAAT BABAM1 BAIAP2 BAMBI BATF2 BBC3 BCL11B BCL2L11 BCL2L13 BIRC3 BLCAP BMP1 BMP2 BMP8A BNIP3L BPNT2 BRMS1 BST2 BTD BTG3 BTN3A1 BZW1 C17orf78 C2orf72 CA9 CADPS CAMK2D CAPN5 CAPN8 CAT CBX6 CCDC50 CCK CCL2 CCNG2 CD151 CD36 CD47 CD59 CD74 CDC42BPA CDC42EP4 CDH17 CDH3 CDKN2A CDKN2B CDS1 CEBPB CEMIP CES2 CFB CFLAR CHAC1 CHD1L CIB1 CKB CLCA4 CLCN7 CLDN1 CLDN23 CLDN3 CLDN4 CLDN7 CLDND1 CLIC3 CLINT1 CLMN CMPK2 CMTM4 CNN2 CNN3 CNP COL17A1 COMT COX5A COXFA4L3 CPE CPM CPNE3 CPPED1 CREB3L2 CREB3L3 CRYL1 CRYZ CSTB CTNNB1 CTSH CTSS CX3CL1 CXCL1 CXCL10 CXCL11 CXCL16 CXCL2 CXCL3 CXCL6 CXCL8 CXCR4 CYCS CYP2C18 CYP3A4 DARS1 DCAF11 DDAH1 DDIT4 DDRGK1 DEGS2 DHRS1 DHRS9 DHX58 DIP2B DKK1 DNAJA1 DNTTIP1 DPEP1 DSP DUSP5 DYNLT1 ECM1 EDEM3 EDN1 EDN3 EEF2K EGFL7 EGLN3 EHD4 EIF2AK2 EIF4B EIF4G2 EIF6 ELOVL7 EMC7 EMP2 ENAH ENO1 ENO2 ENTPD2 ENTPD7 EPB41L1 EPCAM EPHB6 EPSTI1 ERN2 ERO1A ESYT2 ETHE1 ETV7 EVA1B EVPL F3 F5 FA2H FABP2 FABP6 FADS2 FAM13A FAM162A FAM177B FAM43A FAM8A1 FBLIM1 FCGBP FGF19 FGFR2 FICD FLNB FLRT3 FLVCR2 FMO5 FOSL2 FOXC1 FOXP4 FRMD8 FSTL1 FSTL3 FTH1 FXYD3 GABARAPL1 GADD45A GADD45B GAL3ST1 GALE GALM GALNT12 GALNT6 GAPDH GBP1 GBP4 GCNT1 GCNT3 GDE1 GDF15 GDPD3 GET3 GJB1 GLB1L2 GM2A GMPR GNA11 GNA14 GNG12 GOLM1 GOSR2 GPATCH2L GPC1 GPC4 GPI GPR15LG GPS2 GPX3 GSDME GSTA1 GSTA2 GSTM4 GSTP1 GTF2A2 GTF2B GUCA2A H1-2 H2BC12 H3C4 HABP4 HAS3 HDAC11 HDGF HECTD1 HELZ2 HEPH HERC5 HERC6 HERPUD1 HHLA2 HILPDA HK1 HLA-A HLA-B HLA-C HLA-DRA HLA-DRB1 HLA-E HLA-F HMGCS2 HPGD HSD11B2 HSD17B11 HSH2D HSPA8 HSPB1 HYAL1 ICAM1 IER3 IFI27 IFI30 IFI35 IFI44 IFI44L IFI6 IFIH1 IFIT1 IFIT2 IFIT3 IFIT5 IFITM1 IFITM3 IFRD1 IGFBP2 IL1R2 IL32 IL6R IMPA2 INHBB IQANK1 IQGAP1 IRF1 IRF7 IRF8 ISG15 ISG20 ITGA6 ITM2C IYD JUN KALRN KCNK1 KCTD1 KDM4B KLF9 KLK1 KLK10 KLK6 KLK7 KNG1 KPNA3 KRT23 KRTAP2-3 LAMA1 LAMP3 LAP3 LCN2 LDHA LDLR LEAP2 LETMD1 LGALS1 LGALS4 LGALSL LIMA1 LPAR5 LPIN2 LRATD2 LRP1 LRP4 LRRTM1 LSS LY6E LY75 LYPD8 MACIR MAF MAFF MAGED1 MALL MAP3K5 MAPK3 MATN2 MAX MDFIC MDK MELTF MFGE8 MFSD2A MIEN1 MLEC MMP10 MMP12 MMP28 MMP7 MOGAT2 MPZL2 MPZL3 MRPS6 MT-ATP8 MT-ND2 MT-ND4 MT1E MT1G MT2A MUC13 MUC20 MUCL3 MX1 MX2 MXRA5 MYL12A MYL12B MYO1C NAB1 NABP1 NAGA NAMPT NAPA NCKAP1 NDNF NDRG1 NECTIN2 NEDD4L NFKBIA NIBAN2 NLRX1 NMU NOS2 NR0B2 NR1H3 NT5C3A NTN4 NUB1 OAF OAS1 OAS2 OAS3 OASL OAT OCLN ONECUT2 ORMDL3 OSBPL1A OSBPL5 P2RY2 P4HA1 PAG1 PAWR PBLD PBX1 PCYOX1 PDE4C PDE9A PDIA4 PDK1 PDK3 PDK4 PDLIM1 PDZK1IP1 PEG10 PFKFB3 PFKP PGCKA1 PGK1 PGM1 PITPNA PKM PKP3 PLA2G12B PLA2G2F PLAAT2 PLAAT3 PLAAT4 PLAU PLAUR PLBD1 PLEC PLEK2 PLIN2 PLOD2 PLP2 PLPP5 PLSCR1 PML PNKD PNP PNPLA2 PNPT1 POU2F3 PPARG PPIF PPP1CC PPP1R15A PPP1R1B PPP1R3B PPP2CA PPT1 PRAF2 PRDX2 PRDX6 PRELID2 PRKACB PRSS12 PRSS8 PRXL2A PRXL2B PSCA PSMA3 PSMB10 PSMB8 PSMB9 PSME1 PSME2 PTAFR PTEN PTGES PTGR1 PTK6 PXMP2 PYGB QSOX1 RAB11FIP1 RAB8B RAMP1 RAP1GAP2 RAPGEFL1 RASA4 RASL12 RASSF7 RBM23 RBP2 RBP4 RBPMS RDH10 REG4 RETREG1 REXO2 RHEB RHOB RIGI RMND5A RNASE1 RNASE4 RND1 RNF103 RNF115 RNF213 RNMT RPL31 RPS6 RPS6KA2 RPS6KA3 RSAD2 RTP4 RUNX3 S100A10 S100A14 S100A4 SAA2 SAMD13 SAMD9 SAMD9L SAT1 SAV1 SCARB2 SCD SCNN1A SEC61G SECTM1 SELENOP SELENOW SEMA3C SEMA4B SERPINA1 SERPINA3 SERPINB5 SERPINE2 SGK1 SH3BGRL2 SH3BGRL3 SH3BP1 SH3BP2 SHFL SHISA5 SIAE SIGIRR SIRPA SLC11A2 SLC15A3 SLC16A3 SLC1A1 SLC20A1 SLC25A23 SLC25A28 SLC26A3 SLC2A1 SLC2A12 SLC35A3 SLC38A3 SLC39A10 SLC39A4 SLC3A2 SLC43A2 SLC44A2 SLC45A3 SLC46A3 SLC51A SLC51B SLC5A3 SLC67A1 SLC6A20 SLC6A8 SLC7A11 SLC7A7 SLC9A2 SLCO2A1 SMCO4 SNF8 SOD2 SORBS3 SORL1 SOWAHA SOX4 SP100 SP110 SPAG4 SPATS2L SPINK1 SPNS2 SPRED1 SPRR1A SPRR1B SPRR3 SPSB1 SQLE SQSTM1 SRD5A3 SSR2 ST3GAL1 ST6GALNAC1 STAT1 STEAP4 STING1 STX17 SULT1E1 SUSD2 SYNGR3 SYTL1 TACSTD2 TAOK1 TAP1 TAP2 TBCK TCEA2 TCN1 TENT5A TESC TFF1 TFF2 TFF3 TFPI TGIF1 TGM2 THBS1 TIMP1 TIMP2 TKFC TLCD2 TLCD3A TM2D2 TM4SF1 TM4SF20 TM9SF3 TMEM106B TMEM123 TMEM132A TMEM140 TMEM141 TMEM181 TMEM220 TMEM238L TMEM253 TMEM37 TMEM70 TMEM94 TMEM97 TMPRSS2 TMT1A TMT1B TNFAIP2 TNFAIP3 TNFRSF12A TNFRSF1B TNFSF10 TNFSF13B TP53INP2 TPI1 TPM4 TRAFD1 TRAM1 TRAM2 TRANK1 TREX1 TRIM22 TRIM29 TRIM38 TRPM4 TSC22D1 TSEN2 TSKU TSPAN5 TSPO TTC3 TTR TUBB6 TXN TXNRD1 TYMP UBALD2 UBD UBE2L6 UNC93B1 USP18 USP2 USP34 VDAC1 VEGFB VIPR1 VSIG1 VSIR VWA1 WDR48 WIPF3 XAF1 ZBTB7C ZC3H11A ZDHHC14 ZFAND5 ZFP36L1 ZMYM3 ZNF395 ZNF875
Column: pnas.2411189121.sd01.xlsx-FXR-Unnamed_0

Genes (321): AADAC ABCC3 ABCG2 ABHD17B ACADVL ACSL5 ACTG1 ACTN1 ADM AGMO AGPAT2 AGR2 AKR1C4 ALAD ALDH18A1 ALDH1A1 ANGPTL4 ANKRD9 ANXA1 ANXA10 ANXA13 ANXA4 APEX1 APOA4 APOB APOBEC3A APOC3 AREG ARL4C ARRDC4 ASPH ATP2B4 B3GNT5 BCL9L BIRC3 BLCAP BMP8A C12orf75 C2orf72 C4BPB C8G CA9 CADPS CAPN5 CCDC170 CCL2 CCND1 CD9 CDH3 CDKN2A CEACAM1 CEACAM5 CEACAM7 CHAC1 CHD3 CHMP1B CITED2 CITED4 CLDN3 CLDN4 CLDND1 CLIC3 CLINT1 COL6A1 COL6A2 COMT CPT1A CREB3L1 CREB3L3 CRIP1 CRYL1 CRYZ CSRNP1 CSRP1 CTSL CUL7 CYBRD1 CYCS CYP3A4 CYP3A5 CYP51A1 DCXR DDHD1 DEPP1 DHRS1 DMKN DUOX2 DUSP1 DUSP5 ECI2 EEIG1 EGFL7 EGR1 EIF1 ELL2 ENC1 ENPEP ENTPD7 ERG28 ERRFI1 ESAM ETHE1 F2RL1 FABP1 FABP2 FAM43A FBP1 FCGRT FDFT1 FLNB FLVCR1 FOS FOSL2 FXYD3 FZD5 GALNT6 GDE1 GJB1 GNAI2 GOLIM4 GOLM1 GPAT3 GPRC5A GPX1 GPX3 GSN HAS3 HILPDA HK1 HLA-B HMGCS2 HMGN1 HMOX1 HSD17B11 HSP90B1 IER3 IFITM3 IGFBP2 IL1R2 IL6R INSIG1 ITGA2 ITM2B ITM2C JUN JUNB JUND KALRN KLF2 KLF3 KLF6 KLK7 LCN2 LEPR LETMD1 LGALS3 LMO4 LRP1 LRP4 MAB21L3 MAGED1 MAP1LC3B MAP3K20 MARVELD3 MBOAT1 MDK MEP1B MIA MMP7 MOGAT2 MPP1 MSMO1 MT-ATP8 MT-CO1 MT-CO3 MT-ND2 MT-ND4 MT-ND5 MT-ND6 MTMR11 MUCL3 MVD MXI1 MYOF NAAA NEK11 NET1 NEU1 NR4A2 NYNRIN OAS1 OCLN ODC1 ODF2L OSBPL5 PARD6B PCSK7 PDE9A PDGFB PDK4 PDZK1IP1 PGCKA1 PIGR PKIB PKM PLAUR PLBD1 PLIN2 PLP2 PNKD PPA1 PPARG PPDPF PPIF PPP1R15A PRDM1 PROM2 PRXL2B PSCA RAB30 RAP2B RB1CC1 RBP4 RBPMS REG4 RETSAT RGS2 RHOB RHPN2 RIN2 RNASE4 RNF125 RPL31 RPS11 RPS27L RPTN S100A2 S100A4 S100P SAV1 SCD SCNN1D SEMA5A SEMA6A SERPINB5 SERPINE2 SFTA2 SGK1 SH3BGRL SLC10A2 SLC15A1 SLC17A8 SLC1A1 SLC25A1 SLC25A23 SLC25A34 SLC2A13 SLC35B2 SLC3A2 SLC43A2 SLC45A3 SLC46A3 SLC6A19 SLC6A20 SLC7A9 SMPD1 SORL1 SOX4 SPINK4 SPNS2 SPRR1A SPRR1B SPRR3 SQSTM1 SRGAP2B SRI STEAP2 STK24 SULT1E1 SYT8 TACSTD2 TBCK TCAF1 TCN1 TESC TFF3 TFPI TGFBI THBD TIMP2 TM4SF4 TMED3 TMEM141 TMEM176A TMEM176B TMEM212 TMEM238L TMEM253 TMEM37 TMEM62 TMIGD1 TMPRSS4 TMSB4X TMT1A TPM1 TSC22D3 TSPAN13 TTR TXNRD1 UBALD2 UGT2B15 ULK1 VDAC2 VGLL1 VIPR1 VLDLR ZC3H11A ZFP36L2 ZMYM3 ZNF471 ZNF480
Column: pnas.2411189121.sd01.xlsx-PPARa-Unnamed_0

Genes (692): A1CF AAK1 ABCC3 ABCG2 ABHD17B ABHD4 ABL2 ACO1 ACTN1 ADAM8 ADAR ADGRE5 ADGRF1 ADH5 ADM AFDN AGRN AHNAK AK4 AKAP12 AKAP19 AKIRIN1 AKR1A1 AKT1S1 ALAD ALDH1A3 ALDH3A1 ALDH3B1 ALKBH5 AMPD3 ANKRD12 ANXA1 ANXA10 ANXA11 ANXA13 ANXA4 APEX1 APOA1 APOA4 APOBEC1 APOBEC3A AREG ARHGEF40 ARID3B ARL4C ARRDC4 ASPH ATF3 ATG14 ATOSA ATP13A3 ATP5IF1 ATP6V1D BAZ1A BCL10 BCL11B BCL2L11 BCL9L BDH2 BIRC3 BLCAP BMP1 BMP8A BNIP3L BPNT2 BPTF C11orf68 C12orf75 C17orf67 C17orf78 C1orf115 C1orf116 C2orf72 CA1 CA12 CA2 CA9 CAPN5 CASTOR2 CBLB CBX3 CBX6 CCDC186 CCL2 CCND1 CCND2 CCNI CD81 CD9 CDC25B CDH3 CDK2AP1 CDKN1A CDKN2A CDKN2B CDSN CEACAM1 CEACAM6 CEMIP CEP135 CFDP1 CFLAR CHAC1 CHIC2 CIB2 CIDEC CITED2 CKB CLCA4 CLDN2 CLDN23 CLDN3 CLDN4 CLDN7 CLDND1 CLIC3 CLIC5 CLINT1 CMTM7 CNST COL6A1 COMT CPNE3 CRCT1 CREB3L3 CREBBP CREBRF CRTAP CRYZ CSRNP1 CSTF1 CTBP1 CTDSP2 CTSL CTSV CUL7 CXCR4 CYB561 CYBRD1 CYP1A1 CYP1A2 CYP1B1 CYP3A4 CYP3A5 CYP51A1 DCLRE1C DDAH1 DDIT4 DEGS1 DEPP1 DHCR7 DHRS1 DHX32 DLL4 DMKN DNAJC5 DNM1 DNTTIP1 DPEP1 DPP9 DPYSL2 DRC10 DSP DST DUOX2 DUSP1 DUSP5 DUSP6 DUSP8 DYNLRB1 ECI2 ECM1 EDC3 EDN1 EDN3 EEIG1 EFNA2 EGFR EGLN3 EHD2 EIF1AX EIF4B ELF3 EMP1 EMP2 ENC1 ENO1 ENO2 EPS8 EPS8L3 ERBB3 ERBIN ERLN ERN2 ETHE1 ETNK1 ETV6 EXOSC6 EZR F11R F2RL1 F5 FABP1 FABP2 FADS2 FAM107B FAM13A FASN FBLIM1 FBXO32 FCGRT FEM1B FEM1C FER FGFR4 FLVCR1 FOSL1 FOSL2 FOXC1 FOXO1 FOXP4 FRMD8 FSTL3 FTH1 FTO FUT3 FZD5 G6PC1 GABARAPL1 GABRE GADD45B GALNT12 GALNT2 GALNT6 GAN GAPDH GBA2 GBP2 GCC2 GCNT1 GCNT3 GDA GET4 GJB1 GLB1 GLRX GLS GM2A GMDS GNPDA1 GOLM1 GPAT3 GPATCH8 GPBP1 GPRC5A GPX1 GRAMD2B GRB7 GSDME GSTA1 GSTA2 GSTO1 GUCA2A GUCA2B GULP1 H1-2 H2BC12 H2BC5 HAPSTR1 HDAC11 HGSNAT HK1 HLA-DRA HLA-E HLA-F HMGA1 HNF4A HNRNPA1 HSD17B11 HSP90AA1 HYAL1 HYCC2 ID1 IDH1 IER5L IFIT3 IFNLR1 IFRD1 IGF2BP2 IGFBP2 IGFBP4 IL1R2 IL22RA1 IL32 IL6R INHBB INSR IQGAP2 IRAK2 IRF1 ISG15 ISG20 ITGA2 ITGA3 ITGB1BP1 ITM2C ITPKC JOSD1 JPT1 JUN JUND JUP KALRN KCNAB2 KCNK1 KCTD1 KDM2A KIAA0040 KIF5B KLF6 KLHL21 KLK1 KLK11 KLK7 KRT19 KRT23 KRT7 KRT80 LAD1 LAMA5 LAMC2 LBH LCN2 LGALS1 LGALSL LMO4 LMO7 LPIN1 LPIN2 LRATD1 LRCH4 LRP1 LRP4 LSM4 LSS LYPD8 LYPLA2 MAB21L3 MAF MAFF MAGED1 MALL MAOB MAP1LC3B MARVELD3 MAX MB21D2 MBP MCL1 MEF2D MGST1 MIA MIEN1 MISP MLEC MLLT3 MME MMP1 MMP28 MPP1 MPZL2 MRPL24 MSMO1 MT-CO2 MT-CYB MT-ND3 MT-ND4 MT1E MT1F MT1G MT1H MT2A MUC13 MUC20 MUCL3 MXD1 MYH9 MYL6 MYLIP MYO6 NAAA NABP1 NAT1 NCCRP1 NDNF NDRG1 NDUFB2 NEDD4L NFKBIA NFKBIB NIBAN2 NMU NPEPPS NR4A1 NT5C2 NUCB1 NUCB2 NUP50 NYNRIN OCIAD2 OCLN ODF2L OPTN OSBPL5 OTUD7B PAIP2 PALS1 PARD6B PCDH1 PCDH7 PDGFA PDGFB PDHA1 PDK4 PDLIM5 PELI1 PEPD PFKFB3 PGCKA1 PGK1 PGM1 PGRMC1 PHF23 PHPT1 PIGR PIK3IP1 PIM1 PITX1 PIWIL2 PKM PLA2G12B PLA2G2F PLAAT2 PLAAT4 PLAU PLAUR PLBD1 PLEKHA1 PLIN3 PLOD2 PLP2 PMEPA1 PMP22 PNKD PNPLA2 PNRC1 POLD4 POU2F3 PPIF PPM1A PPP1R15A PRAF2 PRDM1 PRDX2 PRPF38B PRPS2 PRRG4 PRSS23 PRXL2B PSAT1 PSCA PTGES PTGR1 PTMS QKI QPRT RAB11FIP1 RAB25 RAB30 RAB3D RAC2 RACK1 RAI14 RAP1B RAP2B RARRES1 RASA2 RB1CC1 RCAN1 RDH11 REG4 RELL1 REN RESF1 RETREG1 RHOB RHOD RIOK3 RMND5A RNASE1 RNASE4 RND3 RNF103 RNF125 RNF213 RNF39 RPL10A RPL12 RPL3 RPL31 RPL7A RPS23 RPS25 RPS3A RPS5 RPTN RTN4R RYBP S100A10 SAMD9 SAV1 SCARB2 SCD SCNN1A SCNN1D SEC14L1 SECTM1 SELENOP SEMA6A SERPINA1 SERPINA3 SERPINB5 SERPINB6 SERPINE1 SERTAD2 SF3B3 SFTA2 SGK1 SH2D1B SH3BGRL SH3BP1 SH3RF2 SIRT1 SLC17A5 SLC17A8 SLC1A1 SLC25A23 SLC25A45 SLC2A1 SLC35A1 SLC35B2 SLC3A2 SLC45A3 SLC5A3 SLC6A14 SLC6A19 SLC6A20 SLC6A8 SLC7A1 SLC7A9 SLPI SMARCA1 SMC4 SMPD1 SNX9 SOD2 SOX4 SP1 SPAG1 SPAG9 SPATS2L SPINK1 SPINK4 SPNS2 SPRR1A SPRR1B SPRR3 SPSB1 SQLE SQSTM1 SREBF2 SRI SRSF11 SRSF7 STARD10 STK24 STT3B SULT1E1 SULT2A1 SYNGR2 SYTL1 TACSTD2 TAGLN2 TAX1BP1 TBC1D8 TCN1 TENT5A TESC TFF1 TFF2 TFF3 TFPI TFRC TGFBI TICAM1 TIMP2 TIPARP TJP1 TM4SF1 TM4SF4 TMC5 TMCC3 TMED3 TMEM106B TMEM123 TMEM127 TMEM141 TMEM212 TMEM221 TMEM238L TMEM37 TMEM54 TMEM62 TMEM70 TMEM92 TMEM97 TMIGD1 TMPRSS2 TMT1A TMTC4 TNFAIP3 TNIP1 TOR1AIP2 TOX3 TP53INP2 TPD52 TPM1 TPRA1 TRAFD1 TRANK1 TRIB3 TRIM29 TRIM31 TSC22D3 TSPAN5 TSPO TSPYL2 TTR TUBA1B TUBB3 TXN TXNIP TXNRD1 UBALD2 UBAP1 UBB UBC UBE2B UBE2D3 UBE2H UBE2R2 UGCG UGT1A1 ULK1 VHL VIPR1 VNN1 VSIG10 VSIR WEE1 WIPF3 WLS WWC3 XRN2 YPEL3 YPEL5 YTHDC1 YWHAH ZBTB7C ZFAND5 ZFHX2 ZG16 ZMYM3 ZNF165 ZNF213 ZNF24 ZNF292 ZNF358 ZNF395 ZNF471 ZNF480 ZSWIM4
Column: pnas.2411189121.sd01.xlsx-AHR-Unnamed_0

Genes (907): ABCG2 ABHD17C ACAA2 ACBD5 ACE2 ACER2 ACOT7 ACOX1 ACTB ACTN1 ADAM10 ADAM28 ADD1 ADGRF1 ADGRG7 ADH4 AFP AGMO AGR2 AGR3 AGRN AHNAK AIG1 AK4 AKAP1 AKAP12 AKAP19 AKAP9 AKR1B10 AKR1C4 ALDH2 ALDOB ALPI ANG ANGPTL4 ANKRD1 ANKRD12 ANO9 ANPEP ANXA10 ANXA2 ANXA5 AP3S1 APOA4 APOB APOBEC1 APOC3 APPL2 AQP11 AREG ARHGAP12 ARHGAP26 ARHGAP32 ARHGAP35 ARHGEF28 ARL14 ARMCX6 ARPC2 ASPHD2 ASS1 ATP10B ATP2A3 ATP5F1A ATP5MC2 ATP5MC3 ATP6V1A ATRAID AXL B2M B4GALT1 BAAT BAIAP2L2 BANF1 BCL2L15 BCL9L BDKRB2 BEAN1 BEX3 BIRC3 BLTP1 BMP2 BMP4 BNIP5 BOLA3 BRSK1 BTD BTG2 BTNL3 BTNL8 C17orf78 C19orf53 C2CD2L C2orf72 C8G CA12 CA9 CALB2 CALML4 CAMK2D CAMK2N1 CAPN15 CAPN5 CAPNS1 CASP5 CASP7 CAV1 CAVIN3 CBLB CCDC170 CCDC68 CCK CCL28 CCN1 CCNG2 CCNT2 CCRL2 CCT2 CCT6A CCT7 CD14 CD151 CD164 CD24 CD2AP CD36 CD55 CD63 CD81 CDA CDC42BPA CDC42EP1 CDC42EP4 CDC42EP5 CDC50A CDHR2 CDHR5 CDK2AP2 CDK5 CDS1 CEACAM5 CEACAM7 CEBPB CEP170B CES2 CETN2 CHLSN CHP2 CHPF CIAO2B CIB2 CIPC CITED1 CKB CKS2 CLASP1 CLCF1 CLDN1 CLDN2 CLDND1 CLIC5 CLINT1 CLRN3 CLSTN1 CLU CMTM3 CNGA1 CNOT11 CNPY2 COL4A1 COL4A2 COL6A1 CORO2A COX5A CP CPD CPE CPNE1 CPPED1 CRACD CREB3L1 CREB3L2 CREB3L3 CRIP1 CRTAP CRYL1 CS CSE1L CSRP1 CST6 CSTB CTDSPL2 CTSB CTSD CTSE CTSZ CUL3 CXCL3 CXCL8 CYB5R3 CYBRD1 CYCS CYP24A1 CYP2C18 CYP2C19 CYP2C8 CYP2C9 CYP2J2 CYP3A4 CYP4F12 CYP4F2 CYSTM1 DCBLD2 DDIT4 DDX3X DDX60 DEDD2 DENND6B DGAT2 DHCR7 DHRS1 DHRS11 DIDO1 DKK1 DNM1 DNTTIP1 DPY19L1 DSC2 DST DTD1 DUOX1 DUOX2 DUOXA1 DUOXA2 DYNC2I1 DYRK2 EBPL ECH1 EDEM3 EDN1 EEF1A1 EEF1B2 EEF1G EFNA2 EHBP1 EHD4 EIF4EBP1 EIF4EBP2 EIF5A ELF2 ELF3 ELFN2 ELOVL1 ELOVL7 ENAH ENPP4 EP300 ERAL1 ERBB3 ERCC1 ERG28 ERLN ERN2 ERO1A ERRFI1 ESD ESPN ETNK1 ETS2 F2RL1 F3 FA2H FADS1 FADS2 FADS6 FAM114A1 FAM13A FAM3D FAM43A FAT1 FAXDC2 FBLIM1 FBRS FBXO28 FBXO32 FCGBP FDPS FFAR4 FGFBP1 FGFR2 FKBP1B FLVCR1 FMN1 FMO5 FNIP2 FOXO1 FOXO3 FRYL FSCN1 FSTL3 FTH1 FUCA1 GADD45A GADD45GIP1 GAK GALM GALNS GALNT12 GALNT7 GAPDH GATM GCC2 GCNT1 GDPD1 GDPD2 GHITM GJB1 GJB4 GLYR1 GNA11 GNAI2 GNAS GNG12 GNPAT GOLIM4 GOLM1 GOLPH3L GPA33 GPC1 GPI GPN1 GPR15LG GSDMB GSTA2 GSTA4 GSTP1 GUCA2A GUCA2B GUK1 H1-2 H2BC5 HABP4 HADH HDAC9 HECTD1 HECTD3 HELZ HES1 HEXB HIGD1A HINT1 HK2 HLA-G HM13 HMGN1 HNRNPC HNRNPD HPGD HRCT1 HSD11B2 HSD17B10 HSD17B2 HSD3B1 HSP90AB1 HSP90B1 HSPA8 HYAL1 HYOU1 ICAM1 ID1 IDH1 IER3 IFIT3 IFITM10 IFITM3 IGFBP1 IGFBP3 IL1B IL22RA1 IL2RG IL32 INSC INSIG1 IQGAP2 IRF8 IVNS1ABP IYD JMJD1C JUNB KALRN KCNAB2 KCNK5 KCTD3 KIAA1217 KLC1 KLF3 KLF4 KLK11 KLK6 KLK7 KLK8 KRT16 KRT18 KRT19 KRT20 KRT7 KRT8 KRTAP2-3 KYNU LAMA1 LAMC1 LAMC2 LBH LCN2 LCOR LDHA LDHB LDHD LEAP2 LGMN LIMA1 LIPH LITAF LMO7 LPAR6 LPIN1 LRG1 LRP1 LRRC19 LRRC8A LSR LTB LYPD3 LYPD8 LZTS3 MAF MALSU1 MALT1 MAOA MAP1LC3B MAP3K20 MAP4K3 MARVELD3 MAX MBOAT1 MBOAT2 MCC MCCC2 MDK MEA1 MELTF MEP1A MEP1B MGAT5 MGLL MGST1 MGST3 MIER1 MIER3 MIGA2 MKNK2 MLF1 MLLT3 MLPH MMP1 MMP28 MMP7 MOB3B MOGAT2 MORC4 MPHOSPH6 MRPL57 MRPS15 MSMO1 MT-CO3 MT-CYB MT-ND1 MT-ND2 MT-ND4L MT1X MTCH2 MTTP MUC1 MUC13 MUC17 MUC3A MX1 MXI1 MYADM MYH14 MYL6 MYL9 MYO15B MYO1A MYO6 MYRF MYRFL NAAA NAB2 NABP2 NAGK NAP1L1 NAT2 NBEAL2 NBR1 NCCRP1 NCOA6 NDNF NDUFA1 NDUFA12 NDUFA13 NDUFA3 NDUFB7 NDUFB9 NDUFS6 NET1 NFKBIA NHERF1 NHERF4 NIPAL1 NLN NME4 NMU NOX1 NPM1 NR4A2 NRCAM NSD3 NUDC NUP50 NUTF2 OCIAD2 OLA1 OSBPL10 OSBPL5 OTOP3 OXTR PABPC1 PAFAH1B3 PAG1 PAN3 PAPSS2 PARK7 PBLD PBX1 PCK1 PCK2 PCLO PDE9A PDGFB PDLIM1 PDXK PDZK1IP1 PEPD PFN1 PFN2 PGD PGM2L1 PGRMC1 PHACTR2 PHB1 PHC2 PHLDA2 PHYH PIGR PIK3C2A PIP5K1B PITPNC1 PLAAT3 PLAC8 PLAU PLBD1 PLEKHM1 PLEKHS1 PLK2 PLLP PLOD2 PLP2 PLS1 PLXNB2 PMEPA1 PNISR PNKD POLR2F PORCN POU2F3 PPA1 PPARA PPFIA3 PPIA PPM1A PPP1R14D PPP1R18 PPP1R3B PPP2R5A PPP4R3B PRAP1 PRDM1 PRDX6 PRKCD PROCR PROM1 PROM2 PROSER2 PRR5L PRRC2C PSCA PSMA3 PSMA5 PSMB4 PSMD11 PTK2B PTP4A1 PTPRE PTTG1IP PYCARD QSOX1 RAB27A RAB27B RAC2 RACK1 RAN RAP1A RAPGEFL1 RARRES1 RASA4 RASSF6 RB1CC1 RBM47 RBP2 RBPMS RDH10 RDX REG4 RERE RETREG1 RFK RHOBTB3 RIN2 RIOK3 RITA1 RNASE1 RNASE4 RNMT ROCK2 ROMO1 RPL10 RPL11 RPL12 RPL13 RPL14 RPL15 RPL18A RPL19 RPL22 RPL23A RPL24 RPL26 RPL27 RPL27A RPL28 RPL29 RPL3 RPL30 RPL32 RPL34 RPL35 RPL35A RPL36 RPL36A RPL37 RPL37A RPL38 RPL39 RPL4 RPL5 RPL6 RPL7A RPL8 RPL9 RPLP0 RPLP1 RPLP2 RPS11 RPS12 RPS13 RPS14 RPS15 RPS15A RPS16 RPS17 RPS19 RPS2 RPS23 RPS24 RPS25 RPS27 RPS27A RPS28 RPS29 RPS3 RPS3A RPS4X RPS5 RPS6 RPS7 RPS8 RPS9 RPTN RRAS RSL1D1 RUNX3 S100A10 S100A11 S100A16 S100A2 S100A6 S100G SACK1E SAR1B SCAMP2 SCD SCIN SCN1B SDHC SDR16C5 SEC14L1 SEC14L2 SEC61B SELENOP SELENOW SEMA7A SERF2 SERINC2 SERINC5 SERPINA1 SERPINB1 SERPINB8 SERPINB9 SERPINE1 SFN SGK1 SH3BGRL2 SH3BGRL3 SH3BP1 SH3BP4 SIRPA SKI SLC10A2 SLC17A5 SLC22A23 SLC25A23 SLC29A2 SLC2A1 SLC30A10 SLC34A3 SLC38A1 SLC38A2 SLC39A14 SLC39A4 SLC40A1 SLC44A2 SLC44A4 SLC45A3 SLC46A3 SLC51A SLC52A3 SLC75A1 SLC7A11 SLC9A1 SMCO4 SMIM5 SMPD3 SNF8 SNX9 SOD2 SORL1 SORT1 SOWAHA SOWAHC SOX13 SOX4 SP1 SPINK1 SPINK4 SPINT1 SPIRE2 SPNS2 SPRR3 SPSB1 SQOR SRC SRD5A3 SRI SRM SSBP3 SSR2 ST6GALNAC1 STAU2 STMN1 STOM STRN STX1A STX3 SULT1C2 SULT1E1 SUN2 SYBU SYK TACSTD2 TAGLN TAOK1 TAOK3 TBCB TBCK TBX3 TCN1 TESC TFF1 TFF2 TFF3 TGFBI THBS1 TIMP1 TIMP2 TINAGL1 TJP3 TLDC2 TM4SF20 TM4SF5 TMC5 TMEM132A TMEM144 TMEM147 TMEM158 TMEM171 TMEM198 TMEM220 TMEM221 TMEM238L TMEM253 TMEM50A TMEM59 TMEM70 TMEM94 TMEM98 TMPRSS6 TMSB10 TMT1A TNFRSF11A TNFRSF12A TOMM40 TP53I11 TP53I3 TP53INP1 TP53INP2 TPM1 TPM4 TRANK1 TRIB3 TRIM31 TRIOBP TRMT112 TRPV6 TSKU TSPAN3 TSPAN7 TSPAN8 TST TTC38 TUBB TUBB2A TUBB3 TUBB6 TXNIP TXNRD1 UBB UBD UBE2B UGT2B15 UGT2B17 UGT2B7 ULK3 UNC5B UPK3B USF3 USP11 USP34 VDR VEGFA VGLL1 VIL1 VIM VIPR1 VMP1 VNN1 VSIG1 VWA1 WIPF3 WNT7A XPNPEP2 YBX1 YPEL3 YWHAQ ZC3H18 ZG16 ZNF503 ZYX
Column: pnas.2411189121.sd01.xlsx-VDR-Unnamed_0

Genes (43): ABCA1 ACTB ALPI APOA1 APOA4 BEX3 CA12 COL6A2 CYP1A1 CYP1A2 CYP1B1 CYP24A1 CYP2C8 CYP3A4 FABP1 FABP6 FGF19 GUCA2B HLA-B HMGCS2 ID1 ID2 ID3 IFI27 IFI6 INSIG1 MT1X NCCRP1 ODF2L OLFM4 PCK1 PLIN2 RAB6B S100G SCD SI SLC38A3 TM7SF2 TMEM212 TMEM97 TUBB3 VIL1 VLDLR
Column: pnas.2411189121.sd03.xlsx-Sheet1-Gene

Paper: PMC11551338
